Paper: PMC12523111 (part 3 of 3)
Gene lists read by software from the paper's tables and supplementary files (Rummagene). Names were converted to human gene symbols, whatever the organism studied; row order is not kept.

Column: 13567_2025_1629_MOESM5_ESM.xlsx-Sheet3-Gene
Genes (283): AADAC, ABHD11, ACO1, ACSM3, ACSS3, ACTR8, ADGRE5, AFDN, AKAP8L, AKR1A1, ALB, ANAPC1, ANKMY2, ANKRD13A, ANP32E, AP1S3, APOBEC3B, APOH, ASAH1, ASAP2, ATG4B, ATP5ME, BAG6, BLVRB, BMI1, C3, CACTIN, CAPN5, CAT, CBX3, CCDC43, CDK2, CEP170, CERCAM, CFAP418, CIT, CKAP4, CKB, CLDN6, COIL, COMMD6, COMT, COQ8A, COX5A, COX7C, CRYAB, CRYZ, CST3, CTSA, CTSH, CTSS, CUX1, DAB2, DAO, DCAF1, DCPS, DCTN6, DHCR24, DHTKD1, DHX32, DHX58, DMAP1, DOCK1, DOCK4, DPP9, DPPA2, DROSHA, DTD1, DTX3L, DTYMK, EEFSEC, EIF2AK2, EIF4E, EIF4G3, EMC9, ERH, EXOC6, F5, FAAH, FADS2, FAH, FASTKD1, FCF1, FMNL3, FMO3, FUBP1, FUS, GALM, GALNS, GCLC, GGTA1, GK, GLMN, GLS, GNPDA1, GPD1L, GPN1, GPNMB, GRSF1, GRWD1, GSTA1, HABP4, HDHD2, HNRNPDL, HNRNPH2, HSD17B11, HSPG2, ICAM1, IFI44, IFI44L, IFT122, IQGAP2, ISG15, ITGA10, ITGAV, ITGB1, ITPA, KANSL3, KDM2B, KIDINS220, KLC1, KRT1, KRT2, LARP4, LASP1, LGALS3BP, LGALS9, LIPA, LMO7, LOXL2, LRP2, LYPLA2, MAD2L1, MAIP1, MAK16, MAP1A, MAPK14, MDH1, MED12, MEMO1, MICALL1, MIGA1, MNDA, MRPL13, MRPL14, MRPL17, MRPL22, MRPL4, MRPL46, MRPL54, MRPL55, MRPL58, MRS2, MSH4, MT-CO2, MT-ND6, MTRR, MX1, MX2, NACC1, NAF1, NDUFA1, NDUFA6, NDUFB4, NDUFB6, NFYC, NID2, NMI, NRF1, NSD2, NT5C3A, NUDT14, NUP43, NUTF2, OAS1, OAS2, OGFOD1, OGT, OSBP, OTUB1, P4HA1, PAFAH1B3, PAIP1, PARP14, PDCD4, PDXK, PGLS, PIGR, PINX1, PLCB3, PLPP6, PM20D1, POLA1, POLR2A, PPA1, PPIH, PPM1F, PPT1, PRDX5, PRDX6, PRKAB1, PRODH, PRPF39, PRR11, PSMB10, PTEN, PTPA, PTPRD, RABL6, RANBP10, RBBP9, RDH13, RELA, RHOA, RIGI, RIOK2, RNASEH2C, ROGDI, RRP7A, SCPEP1, SDCBP, SDHD, SDSL, SELENBP1, SEPTIN8, SERPINB6, SGSH, SH3BP4, SKIC8, SLC30A1, SLC35A2, SLC35F6, SLC39A14, SMAD5, SMARCD1, STMN1, STON2, STX17, STX8, SUN1, SURF6, SYNM, SYTL4, TAX1BP3, TBC1D13, TEX30, TFAM, THOC6, TINAGL1, TK2, TLK2, TMED4, TMEM192, TMEM214, TMEM268, TMEM65, TOLLIP, TPMT, TPP1, TRABD, TRANK1, TRIM21, TRIM25, TRIM26, TSNAX, TSR1, TST, UBE2E3, UBE2Z, UGDH, USP24, VLDLR, VPS16, VPS4B, VSIG4, VTA1, WDR37, YIPF5, YKT6, ZC3H14, ZFC3H1, ZNF326, ZNF512
